Paper: PMC4387295
Gene lists read by software from the paper's tables and supplementary files (Rummagene). Names were converted to human gene symbols, whatever the organism studied; row order is not kept.

Column: jmir_v17i3e80.nxml--Gene
Caption: ADR. Our analysis highlights previously associated genes and severe ADRs [15], as shown in **Table 2**  Genes reported to be associated with severe adverse drug reactions (ADRs) (top 10 percentiles)EGFRSCN1AVDRTNFRYR1
Genes (5): EGFR, RYR1, SCN1A, TNF, VDR

Column: jmir_v17i3e80_app7.xlsx-Gene-ADR_ranked-Associated_gene
Genes (70): ABCC2, ABCC8, ACE, ADRA2A, AGTR1, BCR, BDNF, CA2, CACNA1A, CACNA1F, CACNA1H, CHI3L1, COMT, CYSLTR2, DHFR, DISC1, DRD1, DRD3, EGFR, ENPP1, ESR1, FKBP5, FLT3, GNAI1, HPRT1, HTR1A, HTR2A, HTR2C, HTR6, IL4I1, IL6, ITGB3, JAK2, KCNA5, KCNE2, KCNH2, KCNQ1, LGR4, MAOA, MPO, MSH2, MTHFR, NGFR, NTRK1, NTRK2, PDE5A, PMS2, POMC, PPARG, PTGS2, ROCK2, RTN4, RTN4R, RYR1, SCN1A, SCN5A, SERPINE1, SHMT1, SHMT2, SLC12A1, SLC12A3, SLC6A4, STX1A, SYN2, TH, TNF, TPH2, VDR, YWHAE, YWHAZ
